Gene lists read by software from the paper's tables and supplementary files (Rummagene). Names were converted to human gene symbols, whatever the organism studied; row order is not kept.

Genes (15): IL9 IL17A IL2 CCL2 CCL3 IL3 IL6 IL13 CCL5 IL4 CCL4 CALCA IL10 TNF IL5
Column: fimmu-11-00516.nxml--Treatment
Caption: To evaluate inflammatory processes associated with increased vulnerability to HI injury, we examined animals **2**  Cytokines and chemokines 5 days after S. epidermidis infectionSexCytokinesIL-1aIL-1bIL-2IL-3IL-4IL-5IL-6IL-9IL-10IL-12 (p40)IL-12 (p70)IL-13IL-17EotaxinG-CSFGM-CSFIFN-gKCCCL2CCL3CCL4CCL5TNF-a

Paper: PMC7186320
